Paper: PMC3597490
Gene lists read by software from the paper's tables and supplementary files (Rummagene). Names were converted to human gene symbols, whatever the organism studied; row order is not kept.

Column: pntd.0002099.s001.pdf-0-MS4A8B
Caption: 380 (285 upregulated and 95 down regulated) were found annotated or mapped by IPA (**Table S1**)  Differentially expressed genes in pial endothelial cells of BBB. Column one shows the fold change from most upregulated to most downregulated genes, column 2 shows the genebank id, column 3 shows gene symbol and column 4 shows entrez gene name.(PDF)  Click here for additional data file
Genes (30): FCGR2B CCL13 RGS1 PIM1 LPXN CCKAR CCL7 GALNT6 PLEK SAA2 RAB20 HCST LGMN TREM2 PADI4 GPR18 ADA HMOX1 SLC15A3 CCL2 SIGLEC1 MSR1 CYTIP STING1 ABCG1 ATP6V0D2 CTSV SLFN12L PCDHGA1 CXCL2

Column: pntd.0002099.s001.pdf-1-SLAMF6
Genes (35): SASH3 MMP27 SAMHD1 ACP5 LAIR1 LITAF REG3A OAS2 SOCS3 CXCR4 LAPTM5 TFRC CTSB THEMIS2 CTSZ CD52 FASTKD3 IRF4 VAV1 OASL IFI44L SRGN AKR1C3 CD274 CCL17 IL2RG CFP BIRC3 FCER1G APOBEC1 B3GNT6 GPR171 CST7 CD14 CCL5

Column: pntd.0002099.s001.pdf-3-MS4A1
Genes (25): B2M GATA3 HLA-B IFI44 EFHD2 TYROBP HK2 ARHGDIB RAC2 CCL22 CSF3R SPP1 RAP1B PLIN2 ABCC3 GLIPR1 CTSD RYR1 LGALS3BP AP2A2 FCGR1A CD74 PNPLA7 IGF1 NPL

Column: pntd.0002099.s001.pdf-4-MTHFD2
Genes (22): PDIA4 SIAH2 SH3BP2 IER3 C21orf91 NPC2 SAT1 SDF2L1 IKBKE MX1 ADGRE1 UCP2 GUSB FERMT3 PSMB9 CDH17 SLFN13 CYBA CD47 CAPG MYO5A XBP1

Column: pntd.0002099.s001.pdf-5-CP
Genes (27): CMPK2 PSMB10 FYN RDH10 RPAP3 ADORA2B LCP2 ADAM9 EFEMP1 FTL SFRP4 HCK JAK3 CLEC4D CHAC1 SKAP1 CEBPB SEC11C MYC PCDH7 ASAH1 FCGR2A PDIA6 NOL9 PRKCD IFITM3 GRN

Column: pntd.0002099.s001.pdf-6-AP1B1
Genes (33): RPS9 SCARB2 SFT2D1 ECI1 LRP4 SIN3A ANAPC15 RBPJ CARD9 SNX10 CAPN7 ATP6V0C CAV2 WDTC1 TCEAL1 PYGB BIRC2 VMAC COMMD2 ERLIN1 FKBP4 LGALS1 MSANTD3 MORN2 RPN2 NECAP2 PIAS1 TMEM192 IGDCC3 TMED5 PABPC1 TPM3 FBXO9

Column: pntd.0002099.s001.pdf-7-SLC9A3R2
Genes (31): DKK3 ACSL3 PARM1 ACOT7 PHLPP1 FBXO2 CMBL IFT122 TSPAN6 ZCCHC3 GPRASP3 MAL PTN LIN7B UCHL1 SORBS1 RASSF10 PAQR4 SEPTIN6 SUCLA2 APBB1 BCL7A AIF1L PCDH18 UBXN2A SOX9 SIRT3 MIMS2 GPD1L EMP2 FZD6

Column: pntd.0002099.pdf-1-Gene
Genes (8): CCL2 CCL5 RETNLB LGALS3 MRC1 C3 STAT1 SELP
